Gene lists read by software from the paper's tables and supplementary files (Rummagene). Names were converted to human gene symbols, whatever the organism studied; row order is not kept.

Genes (5): SLC3A2 GCLC GPX4 SPOCK1 GCLM
Column: 41698_2026_1455_MOESM1_ESM.pdf-9-Unnamed_0

Paper: PMC13639079
